Source: Rummagene, which extracts columns of genes from supplementary tables. Genes are given as human symbols even where the study used another organism, and not in the table's order.

Genes (19): PGR TMOD2 L1CAM PDE7B BCL11A AIF1L BIRC5 MECOM DCN GPM6A HMMR DEPDC1 TFAP2A TCEAL7 NCAPG DTL FGF13 TACC1 PPM1E
Column: 13048_2019_Article_580.nxml--DEG
Caption: of each hub gene. It was found that low mRNA expression of MCM3 (HR 0.7**5**)  Correlation between hsa-miR-182-5p (miR-182) and target genes in patients with ovarian cancer(n = 376)TPM1COL1A1PDGFRAUBE2BMEF2CSNAI2CACNA2D1RECKFOXO1FBN1ANTXR2NKX3–1TIMP2AKT3RBPMSEGLN3DERL1PRKD1SLC2A13MAFDCN

Genes (20): DCN EGLN3 ANTXR2 PRKD1 CACNA2D1 SLC2A13 DERL1 AKT3 TPM1 MEF2C COL1A1 UBE2B PDGFRA FOXO1 SNAI2 FBN1 RBPMS MAF TIMP2 RECK
Column: 13048_2019_Article_580.nxml--Target_gene

Genes (38): ORC5 ORC3 MCM4 ORC1 MCM3 TOP2A MCM6 CDC7 SMC4 CDK4 MCMBP GINS4 MCM7 MCM5 KIF23 ORC6 HMMR RPA3 MCM2 GINS1 RAD51 NCAPH NCAPD2 NCAPG ORC2 MCM10 CDC45 BIRC5 KIF2C DTL GINS2 ORC4 CDC6 SMC2 RACGAP1 GINS3 CDT1 PRC1
Column: 13048_2019_580_MOESM2_ESM.doc-0-Node_name
Caption: The prognostic value of **2**  Additional file 2: Figure S1. The correlated expression of gene and hsa-miR-182-5p (miR-182) in patients with ovarian cancer. a: TPM1, b: COL1A1, c: PDGFRA, d: UBE2B, e: MEF2C, f: SNAI2, g: CACNA2D1, h: RECK, i: FOXO1, j: FBN1, k: ANTXR2, l: NKX3–1, m: TIMP2, n: AKT3, o: RBPMS, p: EGLN3, q: DERL1, r: PRKD1, s: SLC2A13, t: MAF, u: DCN

Paper: PMC6839211
